Source: Rummagene, which extracts columns of genes from supplementary tables. Genes are given as human symbols even where the study used another organism, and not in the table's order.

Genes (28): ARHGAP12 ARHGDIB ARRB1 BST1 CELF2 COL5A1 CRABP2 CRYAB DECR2 FAM171A1 FDXR IDI1 INA ITGA2 KIN MASTL NMT2 NTM PAAF1 PATL1 RBP1 ROCK1 SEC14L2 SLC1A4 TGFBI TMEM123 TPK1 TUBB4A
Column: 41598_2021_Article_85342.nxml--Protein_target
Caption: found to be involved in multiple signaling and molecular pathways (Fig. 4d and Table **3**)  Top upregulated and downregulated protein targets associated with gynecological cancers identified via IPA in FAC-exposed relative to Untreated FT194 cells are shown in this table, with p < 0.05 and z-value > 1ARHGAP12ARHGDIBARRB1BST1CELF2COL5A1CRABP2CRYABDECR2FAM171A1FDXRIDI1INAITGA2KINMASTLNMT2NTMPAAF1PATL1RBP1ROCK1SEC14L2SLC1A4TGFBITMEM123TPK1TUBB4A

Genes (436): ABHD12 ABI1 ACAP2 ACAT1 ACAT2 ACTN1 AHNAK2 AIP AK1 AK2 AK3 AK4 AKAP12 AKAP13 AKR1B1 AKT3 ALDH1A2 ALDH1L2 ALG5 ANKLE2 ANXA6 APOL2 APPL2 ARAP1 ARHGAP12 ARHGAP18 ARHGAP21 ARHGDIB ARHGEF10 ARPC5L ARRB1 ASAP1 ASPH ASS1 ATL1 ATP1B1 ATP5PB ATP6AP1 AXL BANF1 BAX BCAT1 BCL10 BCL2L13 BIN1 BKGD BRD4 BST1 BST2 C11orf68 C11orf98 CACNA2D1 CADM4 CAND2 CAPG CAPN1 CAVIN2 CCDC124 CCDC9 CCNY CD276 CD63 CDA CDC123 CDC42BPB CDCP1 CDK16 CELF1 CELF2 CENPV CHID1 CLCC1 CLDN1 CLIC3 CLPP CMAS CMBL CMYA5 CNN1 CNTNAP1 COL18A1 COL1A1 COL4A2 COL5A1 COL5A2 COL8A1 COX7A2 CPA4 CPNE1 CRABP2 CROCC CRYAB CSPG4 CTDSPL2 CTH CTIF CTSC CTTN CUL2 CUL4A CUL5 CYB561D2 CYBRD1 CYFIP1 CYFIP2 CYP20A1 DAB2 DCDC2 DCXR DDRGK1 DECR2 DHTKD1 DHX30 DLGAP5 DNAJC1 DNAJC3 DNM1 DPP3 DPYSL3 DSG2 DSP DYNC1I2 DYSF EBP EHD1 EHD2 EIF2S1 EIF4A2 EIF5 EIF6 ELAC2 EML3 ENDOD1 EPB41L3 EPHB2 EPPK1 EPS15L1 EPS8 EZR F3 FABP3 FAM171A1 FDFT1 FDXR FEN1 FH FHL1 FIS1 FKBP11 FKBP4 FLNB FSCN1 FSTL1 G6PD GALNT3 GAPDH GAS6 GBP1 GDI2 GLA GLO1 GLUL GMPR GNAI1 GOLGA3 GOPC GPALPP1 GPT2 GPX1 GRAMD2B GRN GSTM3 GSTP1 H1-1 H3-7 H4C1 HACD1 HDGFL2 HEBP1 HEBP2 HLA-A HLA-C HM13 HMGA1 HMGA2 HMGCS1 HSPA14 HSPB1 ICAM1 IDI1 IFI35 IFITM3 IGFBP7 IL18 IL5RA INA ISOC1 ISYNA1 ITGA2 ITGA6 ITGAV ITGB1 ITGB4 ITGB5 ITGB6 ITM2B JPT1 KBTBD11 KCTD12 KCTD9 KHDRBS3 KIAA1217 KIF11 KIF2C KIF3A KIF4A KIFC1 KIN KLC2 KLC4 KPNA2 KRR1 L1CAM LAMB3 LAMC2 LARP4B LDHA LETM1 LGALS3 LIMD1 LMNA LOXL2 LPCAT2 LRP1 LSS LTN1 MACROH2A2 MAGED1 MAGED2 MALT1 MAP1B MAPRE2 MARCKS MARCKSL1 MARK2 MASTL MELTF METAP2 MKRN2 MOXD1 MRE11 MRI1 MSI2 MSLN MSRB3 MT-ATP6 MVK MX1 MYEF2 MYO18A MYO9B NAT14 NAV1 NAXE NCEH1 NCKAP1 NDRG1 NDUFA13 NDUFB3 NDUFS4 NDUFV1 NES NFIC NFKB1 NFKB2 NFS1 NIPSNAP1 NMT2 NOSIP NT5DC1 NTM NUCB1 NUDT5 NUP210 OCIAD2 OPTN OSBPL8 OTUB1 P4HA2 PAAF1 PAPOLA PARD3 PATL1 PAX8 PCCB PCNA PCNP PDP1 PDPN PDPR PFKM PFKP PGK1 PHACTR4 PHGDH PIEZO1 PIK3R2 PIP4K2A PIP4K2C PITRM1 PKP2 PLCB3 PLCG1 PLD3 PNKP PNP PODXL POGLUT3 POMK PPIC PPP1R13L PPP6R3 PRDX2 PRKAB1 PRKCD PRORP PRTFDC1 PRXL2A PSMB9 PSPH PTER PUS7 PXN PYGB PYGL QNG1 RAB11FIP1 RAB18 RAB8A RAB8B RAD23A RALA RALY RASA1 RBM17 RBP1 RBP7 RFTN1 RHOC RIPK1 RNF20 ROBO1 ROCK1 ROMO1 RPRD1B RRAD RRM2B RSF1 RSU1 RTN3 SCD SCO1 SCPEP1 SEC11A SEC14L2 SERPINB6 SERPINB9 SERPINE1 SERPINH1 SH2D4A SH3KBP1 SHMT1 SIN3A SIPA1 SLC16A3 SLC1A4 SLC25A12 SLC25A40 SLC2A1 SLC39A14 SLC3A2 SLC44A2 SLC7A5 SMAD3 SMPD4 SOD2 SORCS2 SPARC SSH3 STAM STAM2 STEEP1 STIP1 STK39 STRN4 STXBP2 SVIL TALDO1 TAPBP TBC1D5 TBCD TECR TGFBI THOC2 TMED3 TMEM109 TMEM123 TMEM205 TMTC3 TMX2 TNFAIP8 TOR1AIP2 TPK1 TRIM16 TRIOBP TRNT1 TUBA4A TUBB2A TUBB2B TUBB3 TUBB4A UBE3A UBE4B UBXN1 UBXN7 UPF2 UPP1 VPS28 WAC WARS1 WASF2 WASHC3 WDHD1 XPC YBX3 YTHDF1
Column: 41598_2021_85342_MOESM2_ESM.xlsx-t-test_and_z-score-Gene_names; 41598_2021_85342_MOESM2_ESM.xlsx-t-test_and_z-score-Gene_names_1
Caption: towards developing novel therapeutic strategies. We have previously identified a subset of genes (including EVI**1**)  Supplementary Information 2

Genes (435): ABHD12 ABI1 ACAP2 ACAT1 ACAT2 ACTN1 AHNAK2 AIP AK1 AK2 AK3 AK4 AKAP12 AKAP13 AKR1B1 AKT3 ALDH1A2 ALDH1L2 ALG5 ANKLE2 ANXA6 APOL2 APPL2 ARAP1 ARHGAP12 ARHGAP18 ARHGAP21 ARHGDIB ARHGEF10 ARPC5L ARRB1 ASAP1 ASPH ASS1 ATL1 ATP1B1 ATP5PB ATP6AP1 AXL BANF1 BAX BCAT1 BCL10 BCL2L13 BIN1 BKGD BRD4 BST1 BST2 C11orf68 C11orf98 CACNA2D1 CADM4 CAND2 CAPG CAPN1 CAVIN2 CCDC124 CCDC9 CCNY CD276 CD63 CDA CDC123 CDC42BPB CDCP1 CDK16 CELF1 CELF2 CENPV CHID1 CLCC1 CLDN1 CLIC3 CLPP CMAS CMBL CMYA5 CNN1 CNTNAP1 COL18A1 COL1A1 COL4A2 COL5A1 COL5A2 COL8A1 COX7A2 CPA4 CPNE1 CRABP2 CROCC CRYAB CSPG4 CTDSPL2 CTH CTIF CTSC CTTN CUL2 CUL4A CUL5 CYB561D2 CYBRD1 CYFIP1 CYFIP2 CYP20A1 DAB2 DCDC2 DCXR DDRGK1 DECR2 DHTKD1 DHX30 DLGAP5 DNAJC1 DNAJC3 DNM1 DPP3 DPYSL3 DSG2 DSP DYNC1I2 DYSF EBP EHD1 EHD2 EIF2S1 EIF4A2 EIF5 EIF6 ELAC2 EML3 ENDOD1 EPB41L3 EPHB2 EPPK1 EPS15L1 EPS8 EZR F3 FABP3 FAM171A1 FDFT1 FDXR FEN1 FH FHL1 FIS1 FKBP11 FKBP4 FLNB FSCN1 FSTL1 G6PD GALNT3 GAS6 GBP1 GDI2 GLA GLO1 GLUL GMPR GNAI1 GOLGA3 GOPC GPALPP1 GPT2 GPX1 GRAMD2B GRN GSTM3 GSTP1 H1-1 H3-7 H4C1 HACD1 HDGFL2 HEBP1 HEBP2 HLA-A HLA-C HM13 HMGA1 HMGA2 HMGCS1 HSPA14 HSPB1 ICAM1 IDI1 IFI35 IFITM3 IGFBP7 IL18 IL5RA INA ISOC1 ISYNA1 ITGA2 ITGA6 ITGAV ITGB1 ITGB4 ITGB5 ITGB6 ITM2B JPT1 KBTBD11 KCTD12 KCTD9 KHDRBS3 KIAA1217 KIF11 KIF2C KIF3A KIF4A KIFC1 KIN KLC2 KLC4 KPNA2 KRR1 L1CAM LAMB3 LAMC2 LARP4B LDHA LETM1 LGALS3 LIMD1 LMNA LOXL2 LPCAT2 LRP1 LSS LTN1 MACROH2A2 MAGED1 MAGED2 MALT1 MAP1B MAPRE2 MARCKS MARCKSL1 MARK2 MASTL MELTF METAP2 MKRN2 MOXD1 MRE11 MRI1 MSI2 MSLN MSRB3 MT-ATP6 MVK MX1 MYEF2 MYO18A MYO9B NAT14 NAV1 NAXE NCEH1 NCKAP1 NDRG1 NDUFA13 NDUFB3 NDUFS4 NDUFV1 NES NFIC NFKB1 NFKB2 NFS1 NIPSNAP1 NMT2 NOSIP NT5DC1 NTM NUCB1 NUDT5 NUP210 OCIAD2 OPTN OSBPL8 OTUB1 P4HA2 PAAF1 PAPOLA PARD3 PATL1 PAX8 PCCB PCNA PCNP PDP1 PDPN PDPR PFKM PFKP PGK1 PHACTR4 PHGDH PIEZO1 PIK3R2 PIP4K2A PIP4K2C PITRM1 PKP2 PLCB3 PLCG1 PLD3 PNKP PNP PODXL POGLUT3 POMK PPIC PPP1R13L PPP6R3 PRDX2 PRKAB1 PRKCD PRORP PRTFDC1 PRXL2A PSMB9 PSPH PTER PUS7 PXN PYGB PYGL QNG1 RAB11FIP1 RAB18 RAB8A RAB8B RAD23A RALA RALY RASA1 RBM17 RBP1 RBP7 RFTN1 RHOC RIPK1 RNF20 ROBO1 ROCK1 ROMO1 RPRD1B RRAD RRM2B RSF1 RSU1 RTN3 SCD SCO1 SCPEP1 SEC11A SEC14L2 SERPINB6 SERPINB9 SERPINE1 SERPINH1 SH2D4A SH3KBP1 SHMT1 SIN3A SIPA1 SLC16A3 SLC1A4 SLC25A12 SLC25A40 SLC2A1 SLC39A14 SLC3A2 SLC44A2 SLC7A5 SMAD3 SMPD4 SOD2 SORCS2 SPARC SSH3 STAM STAM2 STEEP1 STIP1 STK39 STRN4 STXBP2 SVIL TALDO1 TAPBP TBC1D5 TBCD TECR TGFBI THOC2 TMED3 TMEM109 TMEM123 TMEM205 TMTC3 TMX2 TNFAIP8 TOR1AIP2 TPK1 TRIM16 TRIOBP TRNT1 TUBA4A TUBB2A TUBB2B TUBB3 TUBB4A UBE3A UBE4B UBXN1 UBXN7 UPF2 UPP1 VPS28 WAC WARS1 WASF2 WASHC3 WDHD1 XPC YBX3 YTHDF1
Column: 41598_2021_85342_MOESM2_ESM.xlsx-t-test_and_z-score-Gene_names_check
Caption: towards developing novel therapeutic strategies. We have previously identified a subset of genes (including EVI**1**)  Supplementary Information 2

Genes (1444): ABCE1 ABCF2 ABHD10 ABHD12 ABI1 ABR ACAA1 ACAA2 ACAD9 ACAP2 ACAT1 ACAT2 ACBD3 ACLY ACO1 ACO2 ACOT13 ACOT7 ACSL3 ACSS2 ACTG1 ACTN1 ACTN4 ACTR1B ACTR2 ADAM10 ADD1 ADD3 ADH5 ADI1 ADISSP ADPRS ADSL ADSS2 AFG3L2 AGK AGPS AHCTF1 AHCY AHCYL1 AHNAK AHNAK2 AHSA1 AIFM1 AIMP1 AIP AK1 AK2 AK3 AK4 AKAP12 AKAP13 AKAP8 AKR1A1 AKR1B1 AKR7A2 AKT3 ALAD ALCAM ALDH16A1 ALDH1A2 ALDH1B1 ALDH1L2 ALDH7A1 ALDOA ALG5 ALYREF AMPD2 ANKLE2 ANLN ANP32A ANXA1 ANXA3 ANXA6 ANXA7 AP1M1 AP2A1 AP2A2 AP2B1 AP2M1 AP3B1 AP3D1 AP3M1 APEH APEX1 APOL2 APPL2 APRT ARAP1 ARF5 ARF6 ARFGAP1 ARFGAP3 ARGLU1 ARHGAP1 ARHGAP12 ARHGAP17 ARHGAP18 ARHGAP21 ARHGAP35 ARHGDIB ARHGEF10 ARHGEF16 ARL2BP ARL3 ARPC2 ARPC3 ARPC5 ARPC5L ARRB1 ASAP1 ASCC1 ASPH ASS1 ATG4B ATG7 ATIC ATL1 ATL3 ATOX1 ATP1A1 ATP1B1 ATP2B4 ATP2C1 ATP5F1A ATP5F1B ATP5F1C ATP5MF ATP5MG ATP5MK ATP5PB ATP5PD ATP5PO ATP6AP1 AXL BAIAP2 BANF1 BAX BAZ1B BCAP29 BCAP31 BCAT1 BCAT2 BCL10 BCL2L13 BIN1 BKGD BLMH BLVRA BPNT2 BRD4 BSG BST1 BST2 BTF3L4 BUD31 BZW1 C11orf68 C11orf98 CA13 CACNA2D1 CADM4 CALD1 CALR CALU CAND1 CAND2 CANX CAPG CAPN1 CAPN2 CAPN5 CAPNS1 CAPZB CARS1 CASP6 CAST CAV1 CAVIN1 CAVIN2 CBR3 CCDC124 CCDC158 CCDC50 CCDC9 CCNY CCS CCT3 CCT4 CCT6A CCT7 CD276 CD2AP CD44 CD46 CD63 CD70 CDA CDC123 CDC37 CDC42BPB CDCP1 CDH2 CDK16 CDKN2AIP CELF1 CELF2 CENPV CEP170 CFDP1 CFL2 CHAMP1 CHERP CHID1 CHORDC1 CHTOP CIRBP CKAP4 CKAP5 CKB CLCC1 CLDN1 CLIC1 CLIC3 CLIP1 CLPP CLPTM1 CLPX CLTC CMAS CMBL CMPK1 CMYA5 CNN1 CNN3 CNOT10 CNOT12 CNTNAP1 COL12A1 COL18A1 COL1A1 COL4A1 COL4A2 COL5A1 COL5A2 COL8A1 COLGALT1 COMT COPE COPS2 COPZ1 CORO1B CORO1C COTL1 COX4I1 COX5A COX5B COX7A2 COXFA4 CPA4 CPD CPNE1 CPNE7 CPSF7 CRABP2 CRELD2 CRIP2 CROCC CRYAB CSE1L CSPG4 CSRP1 CSRP2 CSTF1 CSTF3 CTDSPL2 CTH CTIF CTNNA1 CTNNB1 CTNND1 CTPS1 CTSA CTSB CTSC CTSZ CTTN CUL2 CUL3 CUL4A CUL5 CWF19L1 CYB561D2 CYBRD1 CYFIP1 CYFIP2 CYP20A1 DAB2 DARS1 DBN1 DBNL DCDC2 DCK DCPS DCTN2 DCXR DDAH1 DDAH2 DDB1 DDRGK1 DDX1 DDX18 DDX39A DDX39B DDX46 DDX5 DDX50 DDX6 DECR1 DECR2 DEK DGKA DHFR DHRS4 DHRS7 DHTKD1 DHX30 DIS3 DLD DLGAP5 DLST DNAJB1 DNAJB11 DNAJB4 DNAJC1 DNAJC10 DNAJC11 DNAJC13 DNAJC3 DNAJC8 DNAJC9 DNASE2 DNM1 DNM2 DNMT1 DNTTIP2 DPF2 DPP3 DPP9 DPYD DPYSL3 DSG2 DSP DTX3L DYNC1I2 DYSF EBP ECE1 ECI2 EDIL3 EEF1A2 EEF1B2 EEF1D EEF1G EEF2 EHD1 EHD2 EHD4 EIF2A EIF2AK2 EIF2B1 EIF2S1 EIF2S2 EIF3E EIF3J EIF3K EIF3L EIF3M EIF4A2 EIF4A3 EIF4G1 EIF4G2 EIF5 EIF5B EIF6 ELAC2 ELAVL1 ELOB ELP1 EMC3 EMD EML3 EML4 ENAH ENDOD1 ENO1 ENO2 EPB41L2 EPB41L3 EPHA2 EPHB2 EPHX1 EPPK1 EPS15 EPS15L1 EPS8 EPS8L2 ERAP1 ERAP2 ERGIC3 ERLIN2 ERP29 ESD ESYT1 ESYT2 ETFA ETFB EXOSC3 EXOSC7 EXOSC8 EZR F11R F3 FABP3 FADS2 FAHD1 FAM120A FAM171A1 FAM3C FARP1 FARSA FARSB FASN FDFT1 FDPS FDXR FEN1 FERMT2 FH FHL1 FHL2 FIS1 FKBP10 FKBP11 FKBP2 FKBP4 FKBP8 FLNA FLNB FLOT1 FN1 FN3KRP FNDC3B FRG1 FSCN1 FSTL1 FUBP1 FUS FXR2 FYCO1 G3BP2 G6PD GAA GALE GALNT2 GALNT3 GANAB GAPDH GART GAS6 GBE1 GBF1 GBP1 GBP2 GCA GCDH GCLM GCN1 GDI2 GET3 GGCT GGH GIPC1 GLA GLG1 GLIPR2 GLO1 GLS GLUL GMDS GMPR GMPR2 GMPS GNA11 GNAI1 GNAI2 GNAI3 GNAS GNB1 GNB2 GNL1 GNL2 GNL3 GOLGA3 GOPC GOT1 GOT2 GPALPP1 GPHN GPRC5A GPT2 GPX1 GRAMD2B GRHPR GRN GSDME GSR GSTM3 GSTO1 GSTP1 GTF2B GTF2F1 GTF2I GTF3C5 GTPBP1 GYS1 H1-0 H1-1 H1-10 H1-2 H1-3 H1-4 H1-5 H3-7 H4C1 HACD1 HACD3 HACL2 HADH HARS2 HAT1 HBS1L HCFC1 HDGFL2 HDGFL3 HEATR1 HEBP1 HEBP2 HEXIM1 HGS HIBADH HIBCH HIKESHI HK2 HLA-A HLA-B HLA-C HM13 HMBS HMGA1 HMGA2 HMGB3 HMGCS1 HMOX2 HNRNPAB HNRNPDL HNRNPH3 HNRNPM HNRNPR HNRNPU HP1BP3 HPRT1 HSD17B10 HSD17B12 HSDL2 HSP90AA1 HSP90AB1 HSP90B1 HSPA14 HSPA4L HSPB1 HSPB8 HSPD1 HSPE1-MOB4 HTATSF1 HUWE1 HYOU1 IAH1 IARS1 IARS2 ICAM1 IDE IDH1 IDH2 IDI1 IFI16 IFI35 IFIT1 IFITM3 IFT25 IGF2BP3 IGFBP7 IKBKB IL18 IL5RA ILF3 ILK IMPA1 IMPDH2 INA INF2 IPO5 IQGAP1 IRF9 ISOC1 IST1 ISYNA1 ITCH ITGA2 ITGA5 ITGA6 ITGAV ITGB1 ITGB4 ITGB5 ITGB6 ITM2B ITPR3 IVD JPT1 JUP KBTBD11 KCTD12 KCTD9 KDM1A KHDRBS3 KHSRP KIAA1217 KIF11 KIF2C KIF3A KIF4A KIF5B KIFC1 KIN KLC1 KLC2 KLC4 KPNA1 KPNA2 KPNA4 KPNB1 KRR1 KRT18 KRTCAP2 KTN1 KYAT3 L1CAM L3HYPDH LACTB LACTB2 LAMB3 LAMC1 LAMC2 LANCL1 LAP3 LARP4 LARP4B LARS1 LARS2 LASP1 LBR LDHA LETM1 LGALS1 LGALS3 LIMA1 LIMD1 LMCD1 LMF2 LMNA LMNB1 LMNB2 LMO7 LONP1 LOXL2 LPCAT2 LPP LRP1 LRPAP1 LRPPRC LRRC59 LSS LTA4H LTN1 LUC7L LUC7L2 LXN M6PR MACROH2A1 MACROH2A2 MAGED1 MAGED2 MAGOHB MAGT1 MAK16 MALT1 MAN2B1 MAP1B MAP2K1 MAP2K2 MAP3K20 MAP4K4 MAP7D1 MAPK3 MAPRE1 MAPRE2 MARCKS MARCKSL1 MARK2 MASTL MAT2A MATR3 MAVS MCCC2 MCMBP MDH1 MDH2 ME1 ME2 MELTF MEMO1 METAP2 METTL2B MFAP1 MGAT2 MICALL1 MKI67 MKRN2 MLEC MMUT MOXD1 MPHOSPH10 MPI MRC2 MRE11 MRI1 MRPL16 MRPL45 MSI2 MSLN MSN MSRB3 MT-ATP6 MT-ND1 MTA1 MTA2 MTAP MTCH2 MTDH MTHFD1 MTOR MTPN MTR MTX2 MVD MVK MVP MX1 MYBBP1A MYCBP2 MYDGF MYEF2 MYLK MYO18A MYO1B MYO9B MYOF NAA15 NAE1 NAGK NAMPT NANS NAP1L1 NAT14 NAV1 NAXE NCAM1 NCBP1 NCEH1 NCKAP1 NCSTN NDRG1 NDRG3 NDUFA10 NDUFA12 NDUFA13 NDUFA7 NDUFA8 NDUFA9 NDUFB3 NDUFS1 NDUFS4 NDUFV1 NECTIN2 NEGR1 NEK7 NEK9 NEMF NES NFIC NFKB1 NFKB2 NFS1 NHERF1 NIBAN2 NIPSNAP1 NIT1 NIT2 NLN NMI NMT2 NNMT NOL10 NOL11 NONO NOP58 NOSIP NPC1 NPC2 NPEPPS NPM1 NPM3 NRM NSDHL NSF NT5DC1 NT5E NTM NUCB1 NUCKS1 NUDCD3 NUDT21 NUDT5 NUMA1 NUP205 NUP210 NUP214 NUP35 NUP37 NUP42 NUP43 NUP62 NUP93 NUP98 OAT OCIAD2 ODR4 OGDH OLA1 OPA1 OPTN OSBP OSBPL8 OSTF1 OTUB1 OXCT1 P3H1 P4HA1 P4HA2 P4HB PA2G4 PAAF1 PABPC1 PACS1 PACSIN2 PAFAH1B1 PAFAH1B2 PAIP1 PAK2 PAPOLA PAPSS2 PARD3 PARP1 PARP14 PARP4 PARVA PATL1 PAWR PAX8 PBDC1 PBK PCCB PCMT1 PCNA PCNP PCYT1A PDAP1 PDCD4 PDCD6IP PDE12 PDE1C PDHB PDIA3 PDIA4 PDLIM1 PDLIM5 PDLIM7 PDP1 PDPN PDPR PDS5B PDXK PEBP1 PEF1 PELO PFKL PFKM PFKP PFN1 PGAM1 PGAM5 PGD PGK1 PGLS PGM1 PGM2 PGM3 PGRMC2 PHACTR4 PHB2 PHC3 PHF6 PHGDH PHLDB2 PI4K2A PICALM PIEZO1 PIK3C2A PIK3R2 PIN1 PIP4K2A PIP4K2C PIR PISD PITRM1 PKM PKN1 PKP2 PLAA PLBD2 PLCB3 PLCB4 PLCG1 PLD3 PLEC PLIN3 PLRG1 PLS1 PLS3 PM20D2 PML PMM2 PNKP PNP PNPT1 PODXL POFUT1 POGLUT3 POMK POP1 POR PPA1 PPAT PPIB PPIC PPIF PPIL1 PPM1B PPM1G PPME1 PPP1R13L PPP2CB PPP2R5D PPP4C PPP5C PPP6C PPP6R3 PQBP1 PRAF2 PRCP PRDX2 PRDX5 PREP PRKAB1 PRKCD PRKCSH PRKDC PRKRA PRMT1 PRMT5 PRORP PRPS1 PRPSAP2 PRRC1 PRTFDC1 PRXL2A PSAT1 PSIP1 PSMA4 PSMB9 PSMC3 PSMD1 PSMD11 PSMD12 PSMD13 PSMD3 PSMD5 PSMD6 PSMD7 PSMD8 PSMD9 PSME1 PSME2 PSME3 PSPC1 PSPH PTBP1 PTER PTGES3 PTGIS PTGR1 PTK7 PTPN1 PTPN12 PUS7 PVR PXN PYCR1 PYCR2 PYGB PYGL QNG1 QPRT QTRT1 RAB11FIP1 RAB13 RAB18 RAB1A RAB1B RAB21 RAB32 RAB5B RAB6A RAB8A RAB8B RABGAP1 RACGAP1 RAD21 RAD23A RAD50 RAI14 RALA RALB RALY RAN RANBP2 RANBP3 RAP1A RAP1B RAP1GDS1 RAP2C RAPH1 RARS1 RASA1 RAVER1 RBM17 RBM3 RBM8A RBP1 RBP7 RCC2 RCN1 RDH11 RDX RECQL RFC2 RFC5 RFTN1 RHOA RHOC RHOG RIGI RIPK1 RNF114 RNF20 RNF213 RNF40 RNH1 RO60 ROBO1 ROCK1 ROCK2 ROMO1 RPA1 RPA2 RPAP3 RPL10 RPL10A RPL13 RPL21 RPL23A RPL31 RPL35 RPL35A RPL36AL RPL38 RPL7 RPL7A RPL8 RPN1 RPRD1B RPS13 RPS15 RPS15A RPS16 RPS17 RPS18 RPS19 RPS2 RPS23 RPS25 RPS27 RPS27L RPS3A RPS4X RPS5 RPS6KA1 RPS6KA3 RPS7 RPS9 RRAD RRAS2 RRM1 RRM2 RRM2B RRP1 RSF1 RSL1D1 RSU1 RTCA RTCB RTN3 RTN4 RUVBL1 RUVBL2 SACM1L SAFB SAFB2 SAMHD1 SAR1A SART1 SART3 SCAMP1 SCCPDH SCD SCO1 SCP2 SCPEP1 SCYL1 SDF4 SEC11A SEC14L2 SEC22B SEC23A SEC23B SEC24A SEC24C SEC63 SEH1L SEPHS1 SERPINB1 SERPINB6 SERPINB8 SERPINB9 SERPINE1 SERPINH1 SF1 SF3B1 SF3B2 SGSH SGTA SH2D4A SH3GL1 SH3KBP1 SHMT1 SHTN1 SIN3A SIPA1 SLC16A3 SLC1A4 SLC25A1 SLC25A12 SLC25A4 SLC25A40 SLC25A5 SLC2A1 SLC39A14 SLC39A7 SLC3A2 SLC44A2 SLC7A5 SLFN11 SLTM SMAD3 SMAP1 SMARCA5 SMARCC2 SMC2 SMPD4 SMS SMU1 SMYD5 SNCA SNRPA SNRPD2 SNRPF SNUPN SNX1 SNX3 SNX5 SNX6 SOAT1 SOD2 SORCS2 SORD SPAG9 SPARC SPART SPCS1 SPCS3 SPR SPTAN1 SPTBN1 SPTLC1 SQOR SQSTM1 SRM SRP54 SRP72 SRPK2 SRPRA SRSF2 SRSF6 SRSF9 SSB SSH3 SSR4 STAM STAM2 STAT1 STAU2 STEEP1 STIP1 STK24 STK39 STK4 STRAP STRN3 STRN4 STT3B STX5 STXBP2 SUCLA2 SUCLG1 SUMO1 SVIL SWAP70 SYNCRIP SYNJ2 SYNPO TAGLN TALDO1 TAOK1 TAP1 TAPBP TARS1 TAX1BP3 TBC1D15 TBC1D5 TBCD TBCE TBL3 TCERG1 TECR TGFBI TGM2 TGOLN2 THOC2 THOP1 THYN1 TIMM44 TIMM50 TIPRL TJP1 TJP2 TKT TLN1 TMBIM6 TMCO1 TMED10 TMED3 TMED9 TMEM109 TMEM123 TMEM126A TMEM205 TMEM33 TMPO TMTC3 TMX1 TMX2 TMX3 TNFAIP8 TNIK TNPO2 TNS3 TOMM34 TOMM70 TOP1 TOP2A TOR1AIP1 TOR1AIP2 TP53BP1 TP53I3 TPI1 TPK1 TPM4 TPP1 TPP2 TPR TPT1 TRAP1 TRIM16 TRIM22 TRIM25 TRIM28 TRIOBP TRIP10 TRIP13 TRIP6 TRMT6 TRNT1 TSR1 TST TTLL12 TUBA1B TUBA4A TUBB TUBB2A TUBB2B TUBB3 TUBB4A TUBB4B TUBB6 TUFM TXN TXNDC12 TXNDC17 TXNDC5 TXNL1 UACA UAP1 UBA1 UBA2 UBA5 UBA6 UBE2J1 UBE2M UBE2V2 UBE2Z UBE3A UBE4B UBQLN2 UBR4 UBXN1 UBXN4 UBXN7 UCHL1 UGDH UGGT1 UHRF1 UPF1 UPF2 UPP1 UQCRC1 USO1 USP11 USP15 USP5 USP7 UTP15 VAPB VARS1 VAT1 VCL VIM VPS18 VPS26A VPS28 VPS4A VRK1 VTA1 WAC WARS1 WASF2 WASHC3 WDHD1 WDR1 WDR36 WDR75 WDR77 WNK1 XPC XPNPEP1 XPO1 XPO5 XRCC6 YARS1 YBX1 YBX3 YKT6 YME1L1 YTHDF1 YWHAG YWHAH ZC3H4 ZFR ZMPSTE24 ZNF185 ZNF326 ZNF428 ZRANB2 ZYX
Column: 41598_2021_85342_MOESM2_ESM.xlsx-t-test_only-Gene_names; 41598_2021_85342_MOESM2_ESM.xlsx-t-test_only-Gene_names_1
Caption: towards developing novel therapeutic strategies. We have previously identified a subset of genes (including EVI**1**)  Supplementary Information 2

Genes (1438): ABCE1 ABCF2 ABHD10 ABHD12 ABI1 ABR ACAA1 ACAA2 ACAD9 ACAP2 ACAT1 ACAT2 ACBD3 ACLY ACO1 ACO2 ACOT13 ACOT7 ACSL3 ACSS2 ACTN1 ACTN4 ACTR1B ACTR2 ADAM10 ADD1 ADD3 ADH5 ADI1 ADISSP ADPRS ADSL ADSS2 AFG3L2 AGK AGPS AHCTF1 AHCY AHCYL1 AHNAK AHNAK2 AHSA1 AIFM1 AIMP1 AIP AK1 AK2 AK3 AK4 AKAP12 AKAP13 AKAP8 AKR1A1 AKR1B1 AKR7A2 AKT3 ALAD ALCAM ALDH16A1 ALDH1A2 ALDH1B1 ALDH1L2 ALDH7A1 ALDOA ALG5 ALYREF AMPD2 ANKLE2 ANLN ANP32A ANXA1 ANXA3 ANXA6 ANXA7 AP1M1 AP2A1 AP2A2 AP2B1 AP2M1 AP3B1 AP3D1 AP3M1 APEH APEX1 APOL2 APPL2 APRT ARAP1 ARF5 ARF6 ARFGAP1 ARFGAP3 ARGLU1 ARHGAP1 ARHGAP12 ARHGAP17 ARHGAP18 ARHGAP21 ARHGAP35 ARHGDIB ARHGEF10 ARHGEF16 ARL2BP ARL3 ARPC2 ARPC3 ARPC5 ARPC5L ARRB1 ASAP1 ASCC1 ASPH ASS1 ATG4B ATG7 ATIC ATL1 ATL3 ATOX1 ATP1A1 ATP1B1 ATP2B4 ATP2C1 ATP5F1A ATP5F1B ATP5F1C ATP5MF ATP5MG ATP5MK ATP5PB ATP5PD ATP5PO ATP6AP1 AXL BAIAP2 BANF1 BAX BAZ1B BCAP29 BCAP31 BCAT1 BCAT2 BCL10 BCL2L13 BIN1 BKGD BLMH BLVRA BPNT2 BRD4 BSG BST1 BST2 BTF3L4 BUD31 BZW1 C11orf68 C11orf98 CA13 CACNA2D1 CADM4 CALD1 CALR CALU CAND1 CAND2 CANX CAPG CAPN1 CAPN2 CAPN5 CAPNS1 CAPZB CARS1 CASP6 CAST CAV1 CAVIN1 CAVIN2 CBR3 CCDC124 CCDC158 CCDC50 CCDC9 CCNY CCS CCT3 CCT4 CCT6A CCT7 CD276 CD2AP CD44 CD46 CD63 CD70 CDA CDC123 CDC37 CDC42BPB CDCP1 CDH2 CDK16 CDKN2AIP CELF1 CELF2 CENPV CEP170 CFDP1 CFL2 CHAMP1 CHERP CHID1 CHORDC1 CHTOP CIRBP CKAP4 CKAP5 CKB CLCC1 CLDN1 CLIC1 CLIC3 CLIP1 CLPP CLPTM1 CLPX CLTC CMAS CMBL CMPK1 CMYA5 CNN1 CNN3 CNOT10 CNOT12 CNTNAP1 COL12A1 COL18A1 COL1A1 COL4A1 COL4A2 COL5A1 COL5A2 COL8A1 COLGALT1 COMT COPE COPS2 COPZ1 CORO1B CORO1C COTL1 COX4I1 COX5A COX5B COX7A2 COXFA4 CPA4 CPD CPNE1 CPNE7 CPSF7 CRABP2 CRELD2 CRIP2 CROCC CRYAB CSE1L CSPG4 CSRP1 CSRP2 CSTF1 CSTF3 CTDSPL2 CTH CTIF CTNNA1 CTNNB1 CTNND1 CTPS1 CTSA CTSB CTSC CTSZ CTTN CUL2 CUL3 CUL4A CUL5 CWF19L1 CYB561D2 CYBRD1 CYFIP1 CYFIP2 CYP20A1 DAB2 DARS1 DBN1 DBNL DCDC2 DCK DCPS DCTN2 DCXR DDAH1 DDAH2 DDB1 DDRGK1 DDX1 DDX18 DDX39A DDX39B DDX46 DDX5 DDX50 DDX6 DECR1 DECR2 DEK DGKA DHFR DHRS4 DHRS7 DHTKD1 DHX30 DIS3 DLD DLGAP5 DLST DNAJB1 DNAJB11 DNAJB4 DNAJC1 DNAJC10 DNAJC11 DNAJC13 DNAJC3 DNAJC8 DNAJC9 DNASE2 DNM1 DNM2 DNMT1 DNTTIP2 DPF2 DPP3 DPP9 DPYD DPYSL3 DSG2 DSP DTX3L DYNC1I2 DYSF EBP ECE1 ECI2 EDIL3 EEF1A2 EEF1B2 EEF1D EEF1G EEF2 EHD1 EHD2 EHD4 EIF2A EIF2AK2 EIF2B1 EIF2S1 EIF2S2 EIF3E EIF3J EIF3K EIF3L EIF3M EIF4A2 EIF4A3 EIF4G1 EIF4G2 EIF5 EIF5B EIF6 ELAC2 ELAVL1 ELOB ELP1 EMC3 EMD EML3 EML4 ENAH ENDOD1 ENO1 ENO2 EPB41L2 EPB41L3 EPHA2 EPHB2 EPHX1 EPPK1 EPS15 EPS15L1 EPS8 EPS8L2 ERAP1 ERAP2 ERGIC3 ERLIN2 ERP29 ESD ESYT1 ESYT2 ETFA ETFB EXOSC3 EXOSC7 EXOSC8 EZR F11R F3 FABP3 FADS2 FAHD1 FAM120A FAM171A1 FAM3C FARP1 FARSA FARSB FASN FDFT1 FDPS FDXR FEN1 FERMT2 FH FHL1 FHL2 FIS1 FKBP10 FKBP11 FKBP2 FKBP4 FKBP8 FLNB FLOT1 FN1 FN3KRP FNDC3B FRG1 FSCN1 FSTL1 FUBP1 FUS FXR2 FYCO1 G3BP2 G6PD GAA GALE GALNT2 GALNT3 GANAB GART GAS6 GBE1 GBF1 GBP1 GBP2 GCA GCDH GCLM GCN1 GDI2 GET3 GGCT GGH GIPC1 GLA GLG1 GLIPR2 GLO1 GLS GLUL GMDS GMPR GMPR2 GMPS GNA11 GNAI1 GNAI2 GNAI3 GNAS GNB1 GNB2 GNL1 GNL2 GNL3 GOLGA3 GOPC GOT1 GOT2 GPALPP1 GPHN GPRC5A GPT2 GPX1 GRAMD2B GRHPR GRN GSDME GSR GSTM3 GSTO1 GSTP1 GTF2B GTF2F1 GTF2I GTF3C5 GTPBP1 GYS1 H1-0 H1-1 H1-10 H1-2 H1-3 H1-4 H1-5 H3-7 H4C1 HACD1 HACD3 HACL2 HADH HARS2 HAT1 HBS1L HCFC1 HDGFL2 HDGFL3 HEATR1 HEBP1 HEBP2 HEXIM1 HGS HIBADH HIBCH HIKESHI HK2 HLA-A HLA-B HLA-C HM13 HMBS HMGA1 HMGA2 HMGB3 HMGCS1 HMOX2 HNRNPAB HNRNPDL HNRNPH3 HNRNPM HNRNPR HNRNPU HP1BP3 HPRT1 HSD17B10 HSD17B12 HSDL2 HSP90AA1 HSP90AB1 HSP90B1 HSPA14 HSPA4L HSPB1 HSPB8 HSPD1 HSPE1-MOB4 HTATSF1 HUWE1 HYOU1 IAH1 IARS1 IARS2 ICAM1 IDE IDH1 IDH2 IDI1 IFI16 IFI35 IFIT1 IFITM3 IFT25 IGF2BP3 IGFBP7 IKBKB IL18 IL5RA ILF3 ILK IMPA1 IMPDH2 INA INF2 IPO5 IQGAP1 IRF9 ISOC1 IST1 ISYNA1 ITCH ITGA2 ITGA5 ITGA6 ITGAV ITGB1 ITGB4 ITGB5 ITGB6 ITM2B ITPR3 IVD JPT1 JUP KBTBD11 KCTD12 KCTD9 KDM1A KHDRBS3 KHSRP KIAA1217 KIF11 KIF2C KIF3A KIF4A KIF5B KIFC1 KIN KLC1 KLC2 KLC4 KPNA1 KPNA2 KPNA4 KPNB1 KRR1 KRT18 KRTCAP2 KTN1 KYAT3 L1CAM L3HYPDH LACTB LACTB2 LAMB3 LAMC1 LAMC2 LANCL1 LAP3 LARP4 LARP4B LARS1 LARS2 LASP1 LBR LDHA LETM1 LGALS1 LGALS3 LIMA1 LIMD1 LMCD1 LMF2 LMNA LMNB1 LMNB2 LMO7 LONP1 LOXL2 LPCAT2 LPP LRP1 LRPAP1 LRPPRC LRRC59 LSS LTA4H LTN1 LUC7L LUC7L2 LXN M6PR MACROH2A1 MACROH2A2 MAGED1 MAGED2 MAGOHB MAGT1 MAK16 MALT1 MAN2B1 MAP1B MAP2K1 MAP2K2 MAP3K20 MAP4K4 MAP7D1 MAPK3 MAPRE1 MAPRE2 MARCKS MARCKSL1 MARK2 MASTL MAT2A MATR3 MAVS MCCC2 MCMBP MDH1 MDH2 ME1 ME2 MELTF MEMO1 METAP2 METTL2B MFAP1 MGAT2 MICALL1 MKI67 MKRN2 MLEC MMUT MOXD1 MPHOSPH10 MPI MRC2 MRE11 MRI1 MRPL16 MRPL45 MSI2 MSLN MSN MSRB3 MT-ATP6 MT-ND1 MTA1 MTA2 MTAP MTCH2 MTDH MTHFD1 MTOR MTPN MTR MTX2 MVD MVK MVP MX1 MYBBP1A MYCBP2 MYDGF MYEF2 MYLK MYO18A MYO1B MYO9B MYOF NAA15 NAE1 NAGK NAMPT NANS NAP1L1 NAT14 NAV1 NAXE NCAM1 NCBP1 NCEH1 NCKAP1 NCSTN NDRG1 NDRG3 NDUFA10 NDUFA12 NDUFA13 NDUFA7 NDUFA8 NDUFA9 NDUFB3 NDUFS1 NDUFS4 NDUFV1 NECTIN2 NEGR1 NEK7 NEK9 NEMF NES NFIC NFKB1 NFKB2 NFS1 NHERF1 NIBAN2 NIPSNAP1 NIT1 NIT2 NLN NMI NMT2 NNMT NOL10 NOL11 NONO NOP58 NOSIP NPC1 NPC2 NPEPPS NPM1 NPM3 NRM NSDHL NSF NT5DC1 NT5E NTM NUCB1 NUCKS1 NUDCD3 NUDT21 NUDT5 NUMA1 NUP205 NUP210 NUP214 NUP35 NUP37 NUP42 NUP43 NUP62 NUP93 NUP98 OAT OCIAD2 ODR4 OGDH OLA1 OPA1 OPTN OSBP OSBPL8 OSTF1 OTUB1 OXCT1 P3H1 P4HA1 P4HA2 P4HB PA2G4 PAAF1 PABPC1 PACS1 PACSIN2 PAFAH1B1 PAFAH1B2 PAIP1 PAK2 PAPOLA PAPSS2 PARD3 PARP1 PARP14 PARP4 PARVA PATL1 PAWR PAX8 PBDC1 PBK PCCB PCMT1 PCNA PCNP PCYT1A PDAP1 PDCD4 PDCD6IP PDE12 PDE1C PDHB PDIA3 PDIA4 PDLIM1 PDLIM5 PDLIM7 PDP1 PDPN PDPR PDS5B PDXK PEBP1 PEF1 PELO PFKL PFKM PFKP PFN1 PGAM1 PGAM5 PGD PGK1 PGLS PGM1 PGM2 PGM3 PGRMC2 PHACTR4 PHB2 PHC3 PHF6 PHGDH PHLDB2 PI4K2A PICALM PIEZO1 PIK3C2A PIK3R2 PIN1 PIP4K2A PIP4K2C PIR PISD PITRM1 PKM PKN1 PKP2 PLAA PLBD2 PLCB3 PLCB4 PLCG1 PLD3 PLEC PLIN3 PLRG1 PLS1 PLS3 PM20D2 PML PMM2 PNKP PNP PNPT1 PODXL POFUT1 POGLUT3 POMK POP1 POR PPA1 PPAT PPIB PPIC PPIF PPIL1 PPM1B PPM1G PPME1 PPP1R13L PPP2CB PPP2R5D PPP4C PPP5C PPP6C PPP6R3 PQBP1 PRAF2 PRCP PRDX2 PRDX5 PREP PRKAB1 PRKCD PRKCSH PRKDC PRKRA PRMT1 PRMT5 PRORP PRPS1 PRPSAP2 PRRC1 PRTFDC1 PRXL2A PSAT1 PSIP1 PSMA4 PSMB9 PSMC3 PSMD1 PSMD11 PSMD12 PSMD13 PSMD3 PSMD5 PSMD6 PSMD7 PSMD8 PSMD9 PSME1 PSME2 PSME3 PSPC1 PSPH PTBP1 PTER PTGES3 PTGIS PTGR1 PTK7 PTPN1 PTPN12 PUS7 PVR PXN PYCR1 PYCR2 PYGB PYGL QNG1 QPRT QTRT1 RAB11FIP1 RAB13 RAB18 RAB1A RAB1B RAB21 RAB32 RAB5B RAB6A RAB8A RAB8B RABGAP1 RACGAP1 RAD21 RAD23A RAD50 RAI14 RALA RALB RALY RAN RANBP2 RANBP3 RAP1A RAP1B RAP1GDS1 RAP2C RAPH1 RARS1 RASA1 RAVER1 RBM17 RBM3 RBM8A RBP1 RBP7 RCC2 RCN1 RDH11 RDX RECQL RFC2 RFC5 RFTN1 RHOA RHOC RHOG RIGI RIPK1 RNF114 RNF20 RNF213 RNF40 RNH1 RO60 ROBO1 ROCK1 ROCK2 ROMO1 RPA1 RPA2 RPAP3 RPL10 RPL10A RPL13 RPL21 RPL23A RPL31 RPL35 RPL35A RPL36AL RPL38 RPL7 RPL7A RPL8 RPN1 RPRD1B RPS13 RPS15 RPS15A RPS16 RPS17 RPS18 RPS19 RPS2 RPS23 RPS25 RPS27 RPS27L RPS3A RPS4X RPS5 RPS6KA1 RPS6KA3 RPS7 RPS9 RRAD RRAS2 RRM1 RRM2 RRM2B RRP1 RSF1 RSL1D1 RSU1 RTCA RTCB RTN3 RTN4 RUVBL1 RUVBL2 SACM1L SAFB SAFB2 SAMHD1 SAR1A SART1 SART3 SCAMP1 SCCPDH SCD SCO1 SCP2 SCPEP1 SCYL1 SDF4 SEC11A SEC14L2 SEC22B SEC23A SEC23B SEC24A SEC24C SEC63 SEH1L SEPHS1 SERPINB1 SERPINB6 SERPINB8 SERPINB9 SERPINE1 SERPINH1 SF1 SF3B1 SF3B2 SGSH SGTA SH2D4A SH3GL1 SH3KBP1 SHMT1 SHTN1 SIN3A SIPA1 SLC16A3 SLC1A4 SLC25A1 SLC25A12 SLC25A4 SLC25A40 SLC25A5 SLC2A1 SLC39A14 SLC39A7 SLC3A2 SLC44A2 SLC7A5 SLFN11 SLTM SMAD3 SMAP1 SMARCA5 SMARCC2 SMC2 SMPD4 SMS SMU1 SMYD5 SNCA SNRPA SNRPD2 SNRPF SNUPN SNX1 SNX3 SNX5 SNX6 SOAT1 SOD2 SORCS2 SORD SPAG9 SPARC SPART SPCS1 SPCS3 SPR SPTAN1 SPTBN1 SPTLC1 SQOR SQSTM1 SRM SRP54 SRP72 SRPK2 SRPRA SRSF2 SRSF6 SRSF9 SSB SSH3 SSR4 STAM STAM2 STAT1 STAU2 STEEP1 STIP1 STK24 STK39 STK4 STRAP STRN3 STRN4 STT3B STX5 STXBP2 SUCLA2 SUCLG1 SUMO1 SVIL SWAP70 SYNCRIP SYNJ2 SYNPO TAGLN TALDO1 TAOK1 TAP1 TAPBP TARS1 TAX1BP3 TBC1D15 TBC1D5 TBCD TBCE TBL3 TCERG1 TECR TGFBI TGM2 TGOLN2 THOC2 THOP1 THYN1 TIMM44 TIMM50 TIPRL TJP1 TJP2 TKT TLN1 TMBIM6 TMCO1 TMED10 TMED3 TMED9 TMEM109 TMEM123 TMEM126A TMEM205 TMEM33 TMPO TMTC3 TMX1 TMX2 TMX3 TNFAIP8 TNIK TNPO2 TNS3 TOMM34 TOMM70 TOP1 TOP2A TOR1AIP1 TOR1AIP2 TP53BP1 TP53I3 TPI1 TPK1 TPM4 TPP1 TPP2 TPR TPT1 TRAP1 TRIM16 TRIM22 TRIM25 TRIM28 TRIOBP TRIP10 TRIP13 TRIP6 TRMT6 TRNT1 TSR1 TST TTLL12 TUBA1B TUBA4A TUBB2A TUBB2B TUBB3 TUBB4A TUBB6 TUFM TXN TXNDC12 TXNDC17 TXNDC5 TXNL1 UACA UAP1 UBA1 UBA2 UBA5 UBA6 UBE2J1 UBE2M UBE2V2 UBE2Z UBE3A UBE4B UBQLN2 UBR4 UBXN1 UBXN4 UBXN7 UCHL1 UGDH UGGT1 UHRF1 UPF1 UPF2 UPP1 UQCRC1 USO1 USP11 USP15 USP5 USP7 UTP15 VAPB VARS1 VAT1 VCL VPS18 VPS26A VPS28 VPS4A VRK1 VTA1 WAC WARS1 WASF2 WASHC3 WDHD1 WDR1 WDR36 WDR75 WDR77 WNK1 XPC XPNPEP1 XPO1 XPO5 XRCC6 YARS1 YBX1 YBX3 YKT6 YME1L1 YTHDF1 YWHAG YWHAH ZC3H4 ZFR ZMPSTE24 ZNF185 ZNF326 ZNF428 ZRANB2 ZYX
Column: 41598_2021_85342_MOESM2_ESM.xlsx-t-test_only-Gene_names_check
Caption: towards developing novel therapeutic strategies. We have previously identified a subset of genes (including EVI**1**)  Supplementary Information 2

Genes (653): AAAS AAR2 AASS AATF ABHD14B ACAT1 ACO1 ACOT8 ACSL1 ACTBL2 ACTN1 ACTR3 ADNP AFAP1L2 AFDN AHCY AIDA AK4 AKAP1 AKAP12 AKAP17A AKAP8L AKR1A1 AKR1B1 AKT2 ALAD ALCAM ALDH1A2 ALDH1A3 ALDH2 ALDH3A2 ALG5 ANPEP ANXA1 ANXA6 APEH APOBEC3C APOL2 ARFGAP1 ARFRP1 ARHGAP18 ARHGDIB ARHGEF7 ARL3 ARL6IP4 ARPC1A ARPC3 ARPC5 ARPC5L ARRB1 ASAP1 ASS1 ATP5MG ATP5MK ATP6V0D1 ATXN10 AUP1 B2M BAIAP2L1 BANF1 BCAT2 BCL2L1 BLVRB BMS1 BRD2 BST2 BTF3 C6orf132 CA2 CALD1 CAPG CARMIL1 CARS2 CASP8 CAST CAVIN2 CCDC124 CCDC9B CD40 CD70 CD9 CDA CDC23 CDC42EP1 CDCP1 CDH2 CDK12 CDV3 CEBPZ CENPB CHCHD4 CLCN7 CLGN CLIC3 CLIC4 CMBL CNN3 COA7 COL1A1 COMMD2 COMT COPE COX5A COX5B COX6B1 CPD CPNE1 CPNE7 CPQ CRIP1 CRIP2 CRMP1 CROCC CRYAB CSE1L CSRP2 CSTB CSTF1 CTH CTNNA1 CTNNA2 CTSS CTU2 CYB5R3 CYRIA DAD1 DAPK3 DBI DCTN6 DCTPP1 DDAH2 DDRGK1 DDX10 DDX17 DDX18 DDX21 DDX27 DDX31 DHRS1 DHRS7B DIDO1 DIMT1 DIS3 DNAJC10 DNAJC2 DNAJC5 DNM1L DNTTIP2 DOCK4 DPYSL3 DSTN DTD1 DTX3L DTYMK DUS3L DYNLL1 DYSF EBP EDIL3 EEFSEC EHD2 EI24 EIF4A2 EIF4EBP1 EIF6 ELAC2 ELOVL5 EMG1 ENSA EPB41L3 EPHB2 EPS8 ERH ESD ESF1 EXOSC2 EXOSC3 EXOSC8 EZR FABP5 FADS3 FAM114A1 FAM177A1 FAS FBXO22 FDFT1 FDPS FDXR FHL2 FLNA FMNL2 FNDC3A FOSL2 FPR1 FSCN1 FSTL1 FTL G6PD GALNT10 GALNT3 GBP1 GBP2 GCA GCLC GEMIN5 GFPT2 GHDC GJA1 GLMN GLS GMDS GMFB GMPR GNAS GNG12 GNL3 GPALPP1 GPATCH4 GPN1 GPRC5A GPRC5C GSTO1 GTF2F1 GYPC H1-0 H1-1 H1-10 H3-7 H3C15 HACL1 HDAC6 HDGF HEATR1 HEPH HINT2 HK1 HLA-A HLA-B HLA-C HLA-G HMGA1 HMGA2 HNRNPUL1 HSD17B7 HSPA2 HSPA4L HSPB1 HSPBP1 HSPD1 HSPE1 HSPH1 IDI1 IFI16 IFIT1 IFIT3 IFIT5 IFITM3 IGF2BP1 IGFBP7 IL1A IL1B IMP4 IMPDH1 INTS12 INTS13 IRF9 ISG15 ISOC2 ITCH ITGA11 ITGA2 ITGB4 ITGB5 ITGB6 ITPK1 ITPRID2 JMJD6 JPT1 JUP KIF3A KIF3B KIFC1 KLC4 KLRG2 KRI1 LACC1 LAMB2 LAMB3 LANCL1 LCP1 LGALS1 LGALS3BP LLGL1 LMCD1 LMF2 LMNA LMO7 LPCAT2 LPXN LSM14A LSM14B LXN LYAR MACF1 MAGT1 MAP2K4 MAP3K3 MARCKS MARCKSL1 MAX MBOAT7 MCM5 MCM7 MELTF MEMO1 MEPCE MGLL MGST3 MICAL1 MIF MMGT1 MOCS3 MPC2 MPHOSPH10 MRC2 MRGBP MRPL30 MRPL38 MRPS27 MVP MX1 MYADM MYEF2 MYH14 MYH9 MYL6 MYL9 MYLK MYO1B NAA25 NABP2 NACC1 NADK2 NAGK NAMPT NAP1L1 NAPA NAT10 NAT14 NAXE NCAM1 NCEH1 NCOA5 NCOR2 NCSTN NDRG1 NDRG3 NDUFA13 NDUFA5 NDUFS4 NEGR1 NEXN NF2 NFKB1 NIP7 NKAP NKRF NLRP2 NMD3 NOL10 NOL11 NOL8 NOP14 NPEPL1 NRCAM NSA2 NSFL1C NSUN2 NUBP1 NUMBL NUP58 NXN OAS2 OAS3 OGFOD1 OTUD4 P4HA1 PAK4 PALLD PALM PAPSS2 PARD3 PARD6B PARP14 PARP9 PAWR PBXIP1 PCBD1 PCCB PCMT1 PCYT2 PDCD11 PDLIM2 PDLIM4 PDLIM7 PEA15 PFDN5 PFKM PFKP PGLS PGRMC1 PGRMC2 PHACTR4 PHC3 PHF3 PHLDB2 PI4K2A PIEZO1 PITPNA PKM PKP2 PLAUR PLCB4 PLCG1 PLCG2 PLD3 PLEC PLOD2 PLS1 PLSCR1 PMVK POGLUT3 POLA1 POLA2 POLR1A PPIF PPP1R13L PPP6R1 PRKCD PRKRA PRMT3 PRPF3 PRPS1 PRPSAP1 PRPSAP2 PSME2 PSME4 PSPC1 PSPH PTDSS1 PTDSS2 PTGIS PTK7 PTPN12 PTPN2 PUM3 PUS7 PYGB PYM1 QKI QNG1 RAB11FIP1 RAB32 RAB5A RAB5IF RAC2 RAD21 RAE1 RBBP6 RBM12B RBM26 RBM28 RBM3 RBM33 RBP1 REEP4 REPIN1 RFTN1 RHOF RIGI RIMOC1 RIOK3 RIPOR1 RLIG1 RNASEH2A RNF114 RNF5 RPL10 RPL27A RPL37 RRAD RRP15 RRP8 RSF1 RSRC2 RTF1 RTF2 RTN3 RYBP S100A10 S100A11 S100A16 S100A6 SAMD9 SCAF11 SCAF4 SCAMP2 SCARB2 SCRN2 SERPINB1 SERPINB2 SETD7 SF3B4 SF3B5 SFSWAP SH3BGRL SH3GLB2 SH3KBP1 SHMT1 SIPA1L1 SLC16A7 SLC1A4 SLC25A22 SLC26A2 SLC2A1 SLC38A2 SLC38A5 SLC3A2 SLC44A1 SLC44A2 SLC7A5 SLC9A1 SMAD3 SNRPE SNX5 SOD2 SORT1 SPARC SPCS1 SPECC1 SPOUT1 SPR SPTAN1 SPTBN1 SRBD1 SRFBP1 SRP9 STAT1 STAT2 STEAP3 STK4 STMN1 STMN2 STOM STX6 STX7 SUB1 SUGT1 SUMF2 SUN2 SURF6 SYNPO TACC3 TAGLN TAGLN2 TAMM41 TAP1 TAP2 TBC1D10A TBL3 TEX10 TEX264 TFCP2 TFPI2 TGFB1I1 TGM2 THOC5 THY1 TIMM9 TM7SF2 TMA16 TMCC3 TMEM11 TMEM126A TMEM205 TMF1 TMOD3 TMSB4X TNFAIP2 TNRC6B TOM1L2 TOMM34 TOP1 TOP1MT TP53I11 TPM1 TPM3 TPM4 TPMT TRIM16 TRIOBP TRMT61A TRPV2 TSN TSPYL1 TTI1 TUBB2A TUBB2B TUT7 TXNDC12 TYMP UBE2H UBFD1 UCHL1 UFSP2 UQCRB UTP14A UTP15 UTP20 UTP3 UTRN VCL VKORC1 VTA1 WAC WAPL WASHC5 WASL WBP4 WDR3 WDR43 WDR44 WDR74 WDR75 WIPF1 WIZ WLS XPC YRDC YTHDF1 YWHAH YWHAZ ZC3H18 ZFAND6 ZFP36L1 ZHX3 ZMYM2 ZNF22 ZNF428 ZNF622 ZPR1 ZRANB2 ZYX
Column: 41598_2021_85342_MOESM3_ESM.xlsx-t-test_and_z-score-Gene_names; 41598_2021_85342_MOESM3_ESM.xlsx-t-test_and_z-score-Gene_names_1; 41598_2021_85342_MOESM3_ESM.xlsx-t-test_and_z-score-Gene_names_check
Caption: therapeutic strategies. We have previously identified a subset of genes (including EVI1, located at 3q**2**)  Supplementary Information 3

Paper: PMC7973504 (part 1 of 2)
